Source: Rummagene, which extracts columns of genes from supplementary tables. Genes are given as human symbols even where the study used another organism, and not in the table's order.

Genes (6): CD82, CRYBG1, IL24, MMP11, SDCBP, ST14
Column: 12866_2025_4585_MOESM1_ESM.pdf-1-ST213_1

Paper: PMC12821238
